Paper: PMC13696135
Gene lists read by software from the paper's tables and supplementary files (Rummagene). Names were converted to human gene symbols, whatever the organism studied; row order is not kept.

Column: v1.xml-Table_1-Gene
Genes (5): WRN, ATM, TP53, BLM, MRE11
